Paper: PMC13736362
Source: Rummagene, which extracts columns of genes from supplementary tables. Genes are given as human symbols even where the study used another organism, and not in the table's order.

Column: v1.xml-Table_2-Category
Genes (18): ABL1 BCOR BCORL1 CBL CDKN2A DNMT3A EZH2 IDH2 KDM6A KIT KRAS PDGFRA SETBP1 SF3B1 TF TP53 U2AF1 ZRSR2

Column: v1.xml-Table_2-Unnamed_1
Genes (8): ASXL1 CUX1 JAK2 RUNX1 SRSF2 STAG2 TET2 TP53
